Paper: PMC7596241
Gene lists read by software from the paper's tables and supplementary files (Rummagene). Names were converted to human gene symbols, whatever the organism studied; row order is not kept.

Column: 41467_2020_19075_MOESM9_ESM.xlsx-Sheet_1-Hugo_Symbol
Caption: to WES. There were 84 gene mutations in common between the four tumors (including MAP2K2-Q**6**)  Supplementary Data 6
Genes (429): ACOT8, ACTL6B, ADAMTS3, ADAMTSL3, ADAP1, ADAT1, ADCY10, ADGRB2, ADO, ADRA1B, ADSL, AFG2B, AGAP2, AHCTF1, AHNAK, AKAP4, AKAP8L, ANKIB1, ANKRD10, ANKRD13B, ANKRD17, ANKS4B, ANO7, APC, AQP1, AR, ARHGAP17, ARHGEF10L, ARHGEF11, ARID1B, ARID4B, ARID5B, ARPP21, ASAP1, ATAD2, ATF3, ATF7, ATM, ATP11C, ATP1B1, ATP2A2, ATP6V0A1, ATP8B2, ATR, ATRX, ATXN2, ATXN2L, ATXN7L2, BAZ2B, BBS2, BCL9, BCOR, BEND7, BIRC6, BOD1L1, BRSK2, BRWD3, C11orf87, CARNMT1, CAVIN1, CBFA2T2, CBL, CBY1, CCAR1, CCDC120, CCDC184, CCDC88A, CDAN1, CDC42BPA, CDC7, CDK8, CDX1, CELF4, CELSR2, CHD3, CHEK2, CHIT1, CHPF, CHRNB4, CITED2, CKAP5, CNNM2, CNOT1, CNOT4, COMP, COPB1, CSPP1, CYP2R1, CYTIP, DCC, DCTN1, DDHD2, DHX32, DNAH1, DNAH11, DNAJC2, DOCK11, DOCK9, DPAGT1, DRP2, DSCAM, E2F5, EBF3, EHBP1, EIF2B1, EIF3H, ENPP2, ENTPD5, EPB41L2, EPB41L4B, EPS8L2, ERCC6L2, ESRP1, ETFB, EWSR1, F8, FAM151B, FAM174A, FASTKD4, FBXO38, FGF7, FGFRL1, FHL1, FIP1L1, FKBP9, FLVCR2, FMR1, FNBP1L, FOSB, FOXG1, FOXP2, GAB2, GMIP, GPI, GPR179, GPR84, GRIK1, GRIK4, GRIN1, GRIN2A, GSE1, GSPT1, GUCY1A2, HABP4, HAPSTR1, HBP1, HDGFL3, HIVEP1, HIVEP2, HIVEP3, HNRNPC, HNRNPM, HNRNPUL2, HOOK1, HOXA13, HOXC5, HP1BP3, HPS1, HS6ST2, HSPA12A, IFT122, IL11RA, INPP5E, ISM1, JADE1, JAG2, KAT6A, KCNA3, KCNA7, KCNJ3, KCNN3, KDM2A, KDM3B, KDM5A, KDM6A, KDM6B, KGD4, KHDC4, KIAA1217, KIAA1549L, KIF26B, KIF3B, KIF4A, KIFC2, KMT2B, KPNA3, KRTAP9-3, KY, LAS1L, LCP1, LDLR, LMTK3, LRATD1, LRCH2, LRRC49, LRRC8A, LRRK2, LZTS3, MAF, MAGEE1, MAGI1, MAOA, MAP2K2, MAST2, MBD5, MBD6, MBP, MBTD1, MDGA2, ME1, MECOM, MEGF9, MEIS2, METTL9, MGA, MMADHC, MORF4L1, MRGPRF, MSANTD2, MSL3, MSMO1, MUC17, MYBL2, MYBPH, MYH1, MYH2, MYH4, MYH9, NAGLU, NALF1, NANOS1, NBEAL1, NCOA2, NCOA6, NDST3, NDUFB7, NEB, NFE2L1, NFIX, NLK, NMD3, NPVF, NR1D1, NRG3, NRP1, NUMBL, NYX, OLFM3, OR51B6, OR8G5, OSBPL8, P4HA1, PAN2, PARD3, PCDH7, PCDHA4, PDCL2, PDE11A, PGBD5, PGM5, PHF20L1, PHF3, PIK3CD, PIK3R5, PKP4, PLAG1, PLD3, PLPP3, PLPPR4, PLXNC1, PNISR, POLH, POU6F2, PPEF2, PPIG, PPP2R5A, PPP6R3, PREPL, PRLHR, PRMT9, PRR5, PRRC2B, PTBP3, PTCHD1, PTGER2, PTPN13, PTPN4, PTPRJ, PYGB, RAB17, RAB32, RAD1, RAD54L2, RADIL, RALGAPA2, RALGPS1, RAPGEF1, RASGRP3, RB1CC1, RBFOX1, RBM6, RC3H1, REV1, REV3L, REXO1, RGS1, RGS14, RICTOR, RMND1, RNF157, RNF19B, RNF220, RNF38, RSPO3, RXFP1, SACK1G, SAMTOR, SANBR, SCCPDH, SCN8A, SDSL, SEMA3D, SEMA6C, SETD2, SETD5, SH3KBP1, SHISA4, SIK1, SKAP1, SKIDA1, SLC38A10, SLC7A1, SLC7A2, SLF2, SLMAP, SMAD7, SMARCA2, SMC6, SMPD3, SNAP91, SNX13, SNX27, SNX5, SON, SORCS1, SOX18, SP3, SPATS2L, SRPX, STAU2, STRBP, SUPT3H, SWAP70, SYMPK, SZRD1, TAB2, TAF15, TAF9B, TBC1D5, TDRD9, TENM3, TGFBR3, THAP2, TIMELESS, TLX3, TMEM164, TMEM168, TMEM63B, TMOD2, TMTC2, TNRC6A, TOE1, TPGS2, TPX2, TRAF3IP2, TRAPPC3L, TRERF1, TRIM72, TRIP4, TRMT10C, TRO, TRPS1, TSSK3, TTBK1, TTC14, TTC27, TTC7B, TTN, TYW1, UBE2D2, UBN2, UGT2B4, UNC79, UNC80, UPF1, USP15, USP19, USP34, USP44, USP54, USP7, VCPIP1, VEZF1, WDFY3, WDR1, WDR4, WDR54, WEE2, WNK2, WNK3, WTAP, WWC1, YBX2, ZDHHC9, ZFHX4, ZIC5, ZKSCAN8, ZMYM4, ZNF148, ZNF208, ZNF23, ZNF326, ZNF385B, ZNF532, ZNF608, ZNF609, ZNF800, ZNF99, ZZZ3

Column: 41467_2020_19075_MOESM7_ESM.xlsx-Sheet_1-Hugo_Symbol
Caption: Supplementary Data 4
Genes (16): AFG2B, ANO7, CHRNB4, EIF2B1, ETFB, FGF7, HABP4, KY, LRRK2, PTPN4, RSPO3, SNAP91, SNX13, SNX5, TNRC6A, YBX2

Column: 41467_2020_19075_MOESM4_ESM.xlsx-Sheet_1-Hugo_Symbol
Caption: To gain additional insight into the mechanism by which targeting ABL**1**  Supplementary Data 1
Genes (229): ABCA7, ACOT8, ACSF3, ADCY10, ADCY8, ADGRF4, ADRA1A, ADSL, AFAP1L1, AFG2B, AHNAK, AKAP13, ALKBH5, ALMS1, ALOX12, ANKHD1, ANKRD30A, ANKRD34C, ANO7, ANOS1, APBA2, AQP1, AQP11, ARHGEF17, ARID1A, ARID3C, ARMCX4, ARNT2, ASCC2, ATF3, BEND7, BIRC6, BOD1L1, C1QTNF1, C5AR2, C6orf120, CACNA1A, CAMKK1, CBY1, CC2D1B, CFAP119, CHD3, CHIT1, CHRNA4, CIAO3, CLEC5A, CLGN, CNNM3, CNOT3, COBL, COL28A1, CORO6, CPEB1, CRACD, CSMD3, CSPG4, CYP11B2, CYP27B1, CYTIP, DCAF17, DCTN1, DEPTOR, DHRS7C, DHX32, DISP3, DLX5, DMXL1, DNAH2, DNAH6, DYNLRB1, EIF2S3, ENAM, EP300, EPB41L1, EPS8L2, F2R, FAM13B, FAM151B, FAM167B, FASTK, FASTKD4, FBN1, FBN3, FFAR1, FILIP1, FLNB, FOLR1, FOXJ2, GARIN1B, GATAD2A, GCAT, GNAZ, GOLPH3, GPR179, GRIK4, GRK3, GSE1, GXYLT1, H2AC15, H2BC18, HAP1, HDGFL2, HELZ2, HIP1, HSD3B1, IFT122, IGF2R, INCENP, INPP4B, INTS6, IRGC, JPH2, KANK2, KCNA6, KCNG3, KIAA1549, KIFC2, KMT2B, KRT8, KRTAP9-3, LDLR, LILRA1, LIMK2, LOXHD1, LOXL3, LPP, LRRC4, LYST, LZTS3, MAB21L2, MAGI1, MAN1B1, MAP2K2, MAP4K1, MFSD1, MGAM, MIEN1, MMP24, MSMO1, MUC17, MYCN, MYH2, MYT1L, NBPF14, NCAM2, NCLN, NDUFA13, NPVF, NRAS, NRP1, NUP160, NYX, OLFM3, OR51B6, OR5M8, OTOG, P2RY1, PCDH17, PCNX1, PHF2, PKHD1L1, PLEKHH3, PLXNB3, POLR2A, PPEF2, PRDM15, PREPL, PRPF8, PSG1, PSMD6, PTEN, PTGER2, PTK2B, PXDNL, PYGB, RADIL, RBP4, RD3L, RHCE, RIBC1, RMND1, RPS6KA6, RSPH14, SAMD15, SEC16A, SHANK1, SLC16A4, SLC26A5, SLC26A8, SLC35F6, SMC6, SMPD3, SOX13, SOX3, SOX9, SPINT1, STARD10, STARD13, STPG2, SWAP70, TAB1, TAB2, TARS2, TBC1D19, TDRD9, TENM2, TENM4, TIGD3, TMEM125, TMEM151B, TMEM168, TPP2, TRAF3IP2, TRIM50, TUBB1, UFD1, UGT2B4, USP34, USP9X, WDFY3, WIPF2, ZBTB35, ZC3H13, ZFP64, ZMYND15, ZNF189, ZNF208, ZNF99, ZZZ3

Column: 41467_2020_19075_MOESM8_ESM.xlsx-Sheet_1-Hugo_Symbol
Caption: Supplementary Data 5
Genes (76): ACOT8, ACTL6B, ADCY10, ADO, AHNAK, AKAP8L, ARHGEF10L, ARID1B, ATF3, ATP1B1, BEND7, BIRC6, BOD1L1, CBY1, CCAR1, CELF4, CHD3, CHIT1, CITED2, DHX32, EPS8L2, ESRP1, FASTKD4, FBXO38, FMR1, FNBP1L, FOSB, FOXG1, GPR179, GRIK4, HAPSTR1, HOXA13, HOXC5, KDM6A, KDM6B, KIFC2, KMT2B, KRTAP9-3, LDLR, MAGI1, MAP2K2, MDGA2, MEGF9, MEIS2, MSANTD2, MUC17, MYBL2, NFIX, NPVF, NR1D1, NRP1, PCDHA4, PHF3, POU6F2, PPEF2, PREPL, PTGER2, PYGB, RADIL, RALGPS1, RMND1, SCN8A, SIK1, SMC6, SMPD3, SWAP70, SZRD1, TDRD9, TMEM168, TRAF3IP2, TRPS1, UGT2B4, WDFY3, WWC1, ZNF326, ZNF99

Column: 41467_2020_19075_MOESM5_ESM.xlsx-Sheet_1-Hugo_Symbol
Caption: To gain additional insight into the mechanism by which targeting ABL1/**2**  Supplementary Data 2
Genes (127): ABCA5, ACP1, ALDH1A2, ALPI, AMZ2, ANTXR2, APOL1, ARL6, ATP13A4, BPTF, C1QA, C1QTNF5, CACNB4, CCDC85A, CECR2, CLPB, CNOT6L, COL5A3, CORO2B, CPPED1, CRACDL, CTNNBL1, CYFIP1, CYP27A1, D2HGDH, DLEC1, DNAH6, DOCK10, DPP6, EIF4G3, ENY2, ERICH6, FAM171B, FIGNL1, FLG, FRY, GALNT13, GJA8, GNB4, GPR27, GRID1, HCCS, HCN4, HINFP, HLA-G, HRNR, HSPG2, IFT80, IL18, INTS6, KCNH7, KCTD16, KIF25, KLF10, KLHL17, KRTAP4-1, LRCH2, LRP1B, LRRC8B, MAP2K7, MAP3K4, MCF2L, MCOLN2, MLXIPL, MRPL3, MSH6, MUC12, MYCBPAP, MYH1, NDUFS3, NLGN2, NOP58, NPL, NPM1, NRG3, NUCKS1, OR5D16, ORC3, PDE4A, PENK, PHAX, PHKB, PIGF, PKHD1L1, PLCXD3, PRAM1, R3HDM1, RELA, REV3L, RIMKLA, RS1, RSPH4A, RUNX1, RYR2, SCRIB, SLC25A22, SLC2A12, SLC30A8, SLC47A1, SMG6, SOX11, SPRYD3, SPTLC3, ST6GAL2, STARD3, SUV39H1, TACR3, TAS2R5, TERT, TEX11, TLE6, TLK2, TMED10, TMEM196, TRPM4, UBN1, UCHL3, UGT2B15, USPL1, WNT9B, XYLT1, ZBTB42, ZCCHC12, ZFAND4, ZFP41, ZFPM2, ZNF174

Column: 41467_2020_19075_MOESM10_ESM.xlsx-Sheet_1-Hugo_Symbol
Caption: VAV3, a Rac-GEF and downstream substrate of BCR-ABL (Supplementary Data Files 3, 6 and **7**)  Supplementary Data 7
Genes (453): ABCA7, ABCC10, ABCD3, ABCE1, ABHD4, ACAT1, ACOT8, ACTL6B, ADAMTS5, ADAMTS9, ADCY10, ADGRB2, ADGRB3, ADO, AFDN, AFG2B, AGBL3, AGBL5, AGFG1, AHNAK, AKAP8L, AMPD3, ANAPC1, ANO7, AP3B1, APC, APEH, APPL1, AR, ARHGEF10L, ARID1B, ATF3, ATF5, ATP10A, ATP11C, ATP1B1, ATP2A3, ATRX, ATXN7L2, B3GNT2, BARHL2, BBX, BCL11B, BCL9, BEND7, BIRC6, BNC2, BOD1L1, BRD10, BRIP1, BRSK2, C1orf50, CACNA1G, CACTIN, CAPN12, CAPRIN1, CARNMT1, CBFB, CBY1, CCAR1, CCDC34, CCNT2, CDH24, CDK13, CDK8, CELF4, CELSR2, CENPB, CES2, CHD3, CHIT1, CHRM4, CHRNB4, CITED2, CLIP1, CNGA3, COL4A2, CSAD, CSNK2A3, CSPP1, CTNND1, CXorf38, DACT3, DCBLD2, DCLK2, DCTN1, DDX4, DGCR8, DHX32, DIAPH3, DICER1, DMWD, DNAH1, DNAH6, DNAJC11, DOCK7, DOCK9, DORIP1, DSCAML1, DUS4L, DUSP6, DYRK4, EBF3, EHMT1, EIF2B1, ELF4, ELP4, EPC2, EPG5, EPHA5, EPHA7, EPS8L2, EPS8L3, ERBIN, ESRP1, ETFB, EXT1, EYA1, EYA3, EYA4, FAM151B, FAM168A, FAM184A, FAM216B, FAM76B, FASTKD4, FBN3, FBXO38, FGF7, FHL1, FILIP1, FIP1L1, FLVCR1, FMR1, FNBP1L, FOCAD, FOSB, FOXG1, FOXJ2, FOXRED2, FRRS1L, FSBP, GABRB3, GABRE, GARIN1B, GFRAL, GLB1L, GOSR2, GOT1, GPI, GPR179, GPR25, GRAMD1B, GRIK4, GRSF1, GUCY2D, GXYLT1, HABP4, HAPSTR1, HDAC7, HEXA, HMCN2, HNF4G, HNRNPA1, HNRNPC, HNRNPUL1, HNRNPUL2, HOMER2, HOXA13, HOXB2, HOXB5, HOXC5, HOXD3, HUWE1, IFIH1, IGBP1, IGSF1, IKZF5, IL1RAPL2, INPP4B, INPP5F, IQCH, IREB2, IRS4, IVNS1ABP, JADE1, JAG2, JMJD1C, KANSL2, KAT2A, KAT6A, KCNA3, KCNG4, KDM6A, KDM6B, KIF20B, KIF23, KIF2C, KIFC2, KLHL4, KMT2B, KRAS, KRTAP9-3, KY, LAMC1, LCOR, LCORL, LDLR, LGR6, LIMCH1, LIX1, LRATD1, LRP10, LRP1B, LRPPRC, LRRC71, LRRK2, LRRN3, LYRM1, LZTS3, MACF1, MAGEE1, MAGI1, MAMLD1, MAP2K2, MAP3K9, MAP4K3, MARF1, MARVELD2, MBIP, MBP, MDGA2, MECOM, MED12, MEGF9, MEIS2, MICALL1, MLXIP, MMP15, MORF4L1, MSANTD2, MTCP1, MTMR3, MTMR6, MUC17, MVP, MXRA7, MYBL1, MYBL2, MYCBP2, MYH9, MYOM1, NAF1, NANOS1, NATD1, NCOA2, NEB, NEO1, NEURL1, NFATC4, NFIX, NFKBIA, NFX1, NIPAL1, NOL4L, NONO, NPTN, NPVF, NR1D1, NR1I2, NRBP1, NRCAM, NRDC, NRK, NRP1, NRP2, NRXN3, NSD1, NSD3, NSG2, NTNG1, NYX, OR10A2, OR10A4, OR10P1, OR1L4, OR51B6, OR6C1, P4HA1, PAQR4, PC, PCDHA4, PCF11, PDCD2, PDE7B, PDIA3, PEAK1, PELP1, PFN2, PHF3, PICALM, PKHD1L1, PKM, PLA2G3, PLCD4, PLXNB2, POSTN, POU6F2, PPEF2, PPM1G, PPP2R5A, PPRC1, PREPL, PRKCI, PROX1, PRPF40A, PRR5L, PRRC2B, PTCHD1, PTGER2, PTPN4, PTPN5, PTPRA, PTPRQ, PYGB, QPCT, RAB17, RADIL, RALGPS1, RAPSN, RARS2, RASA1, RASGRP3, RASIP1, RBFOX1, RDH16, RGMA, RGS20, RGS7, RLF, RMND1, RNF10, RNF115, RNF123, RNF19B, RPGRIP1L, RPL22L1, RPRD2, RPS6KA3, RRP12, RSPO3, RUNX2, SCAF8, SCN8A, SCN9A, SDC1, SIAH1, SIK1, SKIDA1, SLC12A4, SLC22A4, SLC34A1, SLC45A3, SLC6A14, SLC6A9, SLC7A2, SLF2, SMAD7, SMAGP, SMC6, SMG7, SMPD3, SNAP91, SNX13, SNX18, SNX5, SOX18, SOX6, SPATA6, SPC25, SPOCK2, SPRED2, SRSF5, ST6GALNAC5, STAM, STK39, STX16, SVIL, SWAP70, SZRD1, TAB1, TASOR, TCF20, TDRD9, TEF, THOC2, TIGD3, TIMP2, TLK1, TLN2, TLX3, TMEM131L, TMEM168, TMTC2, TMUB2, TNC, TNRC6A, TPP2, TRAF3IP2, TRAPPC4, TRPS1, TSPYL2, TTN, U2AF2, UBA1, UBE2V2, UBE3A, UBN1, UBR3, UGGT1, UGT2B4, USH2A, USP34, UTP20, UXT, VAV3, VPS25, VPS51, VPS72, WDFY3, WDR75, WHRN, WIPF2, WNK3, WWC1, XIAP, YBX2, YKT6, YTHDC1, ZBTB26, ZBTB37, ZBTB42, ZDHHC5, ZFAND4, ZFHX4, ZIC5, ZMYM4, ZNF143, ZNF208, ZNF326, ZNF462, ZNF618, ZNF99

Column: 41467_2020_19075_MOESM12_ESM.xlsx-Sheet_1-Hugo_Symbol
Caption: 3, 6 and 747. Moreover, both responding tumors had the same mutation in ABI2 (T2**9**)  Supplementary Data 9
Genes (616): AACS, ABCA7, ABHD2, ABI2, ACBD3, ACIN1, ACOT8, ACTL6B, ADAMTS19, ADAMTS9, ADCY10, ADNP2, ADO, ADSL, AGAP2, AGFG1, AGXT2, AHNAK, AIFM1, AKAP13, AKAP8L, AMBN, AMPD2, ANAPC4, ANGEL1, ANGEL2, ANK3, ANKRD12, ANKRD17, ANKRD34A, ANKRD44, ANKZF1, APC, APOBEC2, APPL1, AR, ARHGAP17, ARHGEF10L, ARHGEF40, ARID1B, ARID4B, ARMC8, ARPP21, ASAP1, ASCC3, ASH1L, ASPN, ASRGL1, ATAD2, ATF3, ATF7, ATL3, ATP11B, ATP11C, ATP1B1, ATP6V1C2, ATP8B2, ATR, ATRX, ATXN7L2, B4GALT1, B4GALT5, BACH2, BBOX1, BBS2, BCL9, BCLAF1, BCOR, BEND7, BEST3, BHMT2, BICD1, BICDL1, BIN1, BIRC6, BLTP1, BLTP2, BOD1L1, BRPF3, BRWD3, C21orf91, C2orf69, CACNA1G, CAPN2, CAPZA1, CARMIL2, CARNMT1, CASZ1, CBFA2T2, CBR1, CBY1, CCAR1, CCDC88A, CCM2L, CDC14B, CDH20, CDK15, CDK8, CDX1, CELF4, CEP162, CFAP276, CHD1, CHD1L, CHD3, CHD8, CHEK2, CHIT1, CHTF8, CIC, CITED2, CKAP5, CLEC11A, CLINT1, CLIP1, CNNM2, CNTN4, CNTN6, COPS7B, COQ10B, CPEB4, CREBBP, CREM, CSPP1, CUL4B, CYP11B2, DARS1, DCAF5, DCAF8, DCC, DGCR8, DHX32, DIAPH3, DICER1, DLX2, DMAC2L, DMD, DMXL1, DNAH1, DNAH11, DNAH6, DNAI2, DNAJB9, DNAJC27, DOCK11, DOCK2, DOCK9, DOK7, DORIP1, DPAGT1, DPY19L1, DRAM2, DRP2, DSCAM, DSCAML1, DSE, DUSP6, E4F1, EBF3, EIF4ENIF1, ENAH, ENPP2, ENTPD5, EP300, EPB41L4B, EPC2, EPHA3, EPS8L2, EPS8L3, ERN1, ESPL1, ESRP1, ETV1, EYA3, FAM135A, FAM168A, FAM171A1, FAM76B, FASTKD4, FBN1, FBRSL1, FBXO22, FBXO38, FCGBP, FHL1, FIP1L1, FKBP3, FKTN, FLVCR2, FMO4, FMR1, FNBP1L, FNDC3B, FNDC7, FOSB, FOXF1, FOXG1, FOXJ2, FOXN3, FRAS1, FSCN2, FZD5, GABBR1, GABRB3, GABRE, GANAB, GARIN1B, GCC2, GCK, GFRAL, GHITM, GLDN, GLE1, GNAL, GPBP1, GPI, GPR179, GPR180, GPR82, GRB14, GREB1, GRID1, GRIK3, GRIK4, GRM7, GRSF1, GSPT1, GXYLT1, HAPSTR1, HDAC7, HEATR1, HERPUD2, HIF1A, HIVEP1, HIVEP3, HMCN1, HNRNPC, HNRNPUL1, HOOK1, HOXA13, HOXB2, HOXC5, HOXC9, HSF4, HSPA12A, HSPA5, HYOU1, IFIH1, IGFBP7, IGSF11, INPP5B, IQGAP3, IRAG1, IRF2BP1, ISM2, ITGAV, JADE1, JAG1, JAG2, JARID2, JMJD1C, KANSL1L, KANSL3, KAT6A, KAZN, KCNA3, KCNG4, KCNJ1, KCNMA1, KCNQ5, KDM2A, KDM3B, KDM6A, KDM6B, KHDC4, KIAA0319, KIAA0825, KIDINS220, KIF15, KIFC2, KLF5, KLHDC1, KLHDC8A, KLHL11, KLK11, KMT2A, KMT2B, KRTAP9-3, LCOR, LCORL, LDLR, LGI1, LGR6, LHFPL1, LINGO2, LMTK3, LRP12, LRRC41, LRRC71, LUZP1, MACF1, MAGEE2, MAGI1, MAP2K2, MAP3K9, MAP4, MAP4K3, MARCHF7, MARK2, MASTL, MBIP, MBNL2, MBP, MDGA2, MDN1, MED12, MED12L, MED24, MEGF9, MEIS2, METTL9, MEX3B, MFSD11, MGA, MGMT, MICALL1, MITF, MKKS, MLKL, MLLT10, MME, MORF4L1, MPLKIP, MRGPRF, MRPS9, MSANTD2, MSI1, MSX1, MTCP1, MTDH, MTF1, MTMR3, MUC17, MYBL2, MYH2, MYH9, NANOS1, NATD1, NBEAL1, NCSTN, NDRG4, NDST3, NDUFB7, NEDD4, NEK11, NEUROD2, NFAT5, NFIA, NFIX, NFKBIA, NFX1, NHSL1, NIBAN2, NKX2-4, NOVA1, NPTXR, NPVF, NR1D1, NR1D2, NRCAM, NRG3, NRK, NRP1, NRXN3, NSD1, NUMBL, NYX, OR10A4, OR1L4, OR2A12, OR2H1, OR6C1, OR6X1, P4HA1, PABPC3, PADI3, PAPOLA, PARD3, PATL1, PCDH7, PCDHA4, PCDHGA4, PCDHGA8, PCNP, PCNX2, PCNX3, PDCD6IP, PDE11A, PDE7B, PDIA6, PEX3, PHF12, PHF20L1, PHF3, PIKFYVE, PKDCC, PKHD1L1, PKP4, PLAA, PLCL1, PLP1, PLPP4, POLA1, POLE2, POPDC1, POU6F2, PPEF2, PPFIA3, PPL, PPP1R9B, PPP2R5A, PRCP, PREPL, PRKCI, PRPS1L1, PRR5L, PRRC2B, PRTG, PSD, PSD3, PTGER2, PTPMT1, PTPN4, PUS10, PXDNL, PYGB, R3HDM1, RAB17, RADIL, RALGPS1, RANBP2, RANGAP1, RBBP5, RBM6, RBMS1, RC3H1, RCOR3, RGN, RGS7, RMDN1, RMND1, RNF19B, RNF220, RNF38, ROBO2, ROR2, RPGRIP1L, RTL1, RUNX2, RYK, SART3, SATB2, SCN8A, SCUBE3, SEC23A, SEC24A, SEMA6D, SETD1B, SETD5, SETDB1, SF1, SGCE, SH2D3C, SH3KBP1, SHANK1, SIK1, SIK3, SIN3B, SKAP1, SKIDA1, SLC18B1, SLC34A1, SLC36A3, SLC4A4, SLC6A9, SLC8A3, SLF2, SLIT1, SLIT3, SMAD7, SMARCA2, SMARCA5, SMARCC2, SMC6, SMPD3, SNX18, SNX27, SOX18, SP3, SPAG9, SPEN, SPOCK2, SPOCK3, SRCAP, SRCIN1, SRP72, SSBP2, ST6GALNAC3, STAG1, STAM, STAU1, STEAP3, STK36, STK39, STRN3, SUN5, SV2B, SV2C, SWAP70, SWT1, SYP, SYT7, SZRD1, SZT2, TANC2, TBC1D12, TBC1D2, TDRD9, TEF, TENM2, TERB1, TFB1M, TFDP2, TGFBRAP1, THSD4, TIGD3, TLK1, TLX3, TMED7, TMEM131, TMEM168, TMTC2, TMTC3, TMUB2, TNFAIP1, TNN, TNRC6A, TOX3, TP53BP1, TPP2, TPX2, TRAF3IP2, TRIM22, TRIM58, TRO, TRPM7, TRPS1, TSC22D1, TSGA10, TTBK2, TTC3, TYW1, U2AF2, UAP1, UBALD2, UBAP2L, UBP1, UGGT1, UGT2B4, UIMC1, UNC5D, UPF1, URB1, USF3, USP34, VAPA, VAPB, VAV3, VCPIP1, VLDLR, VPS13D, VWC2L, WAPL, WASHC3, WDFY3, WDPCP, WDR4, WDR54, WDR62, WNK1, WNK2, WWC1, XK, XPNPEP3, ZBTB10, ZBTB2, ZBTB39, ZC3H12C, ZCCHC2, ZER1, ZFHX4, ZFP37, ZFP90, ZIC5, ZKSCAN4, ZMIZ1, ZMYM2, ZMYND11, ZNF106, ZNF326, ZNF618, ZNF629, ZNF641, ZNF740, ZNF99, ZYG11B

Column: 41467_2020_19075_MOESM11_ESM.xlsx-Sheet_1-Hugo_Symbol
Caption: did not, responding and non-responding tumors (two apiece) were subjected to WES. There were **8**  Supplementary Data 8
Genes (352): AASDH, ABI2, ABTB2, ACOT8, ACSL4, ACSS3, ACTL6B, ADAMTS3, ADCY10, ADO, ADSL, AGAP2, AHNAK, AJM1, AKAP8L, ALDH1B1, ALS2CL, AMBRA1, ANK3, ANKRD17, ANO4, AP4E1, APPL1, AQP1, ARFGEF1, ARHGAP15, ARHGEF10L, ARHGEF12, ARID1A, ARID1B, ARK2N, ASAP2, ASH1L, ATF3, ATG13, ATOSB, ATP1B1, ATP5MG, ATXN1L, ATXN7L1, BAMBI, BAZ2B, BBS2, BEND7, BEST3, BIRC6, BMP2, BOD1L1, BPNT2, BRWD3, BSN, C1orf50, C21orf91, CACNA2D2, CAMTA1, CBX7, CBY1, CCAR1, CCDC47, CCDC88A, CDKL5, CDON, CDR2L, CELF4, CEMIP2, CFAP61, CFH, CHAF1A, CHD3, CHD7, CHIT1, CITED2, CLEC19A, CNNM2, CYTIP, CZIB, DCTN1, DDX3X, DGKH, DHX32, DMD, DNAH6, DNAJC27, DOCK9, DORIP1, EFNB3, EGLN2, EIF4ENIF1, ENPP2, EP300, EPC2, EPG5, EPHA3, EPHA5, EPHA8, EPOP, EPS8L2, ESRP1, ETFA, ETV1, EWSR1, EYA3, FAM151B, FAM50B, FAM76B, FAN1, FASTKD4, FBRS, FBXO38, FBXW2, FECH, FMN2, FMR1, FNBP1L, FNDC3A, FOSB, FOXC1, FOXD2, FOXG1, FOXJ2, FOXP2, GARIN1B, GLG1, GMPPA, GOLPH3, GPR179, GPR180, GPR21, GRIK4, GUCY1A2, GXYLT1, HAPSTR1, HBP1, HCCS, HIVEP3, HOXA13, HOXC5, IFIH1, IGF1R, IGSF1, IKZF2, IRF2, ITPKA, KANK2, KCNG4, KCNJ1, KCNK3, KCNMA1, KDM6A, KDM6B, KHDC4, KIF4A, KIFC2, KLHL31, KMT2B, KPNA3, KRTAP9-3, LAMC1, LCORL, LDLR, LEF1, LGI1, LRATD1, LRCH2, LRCH3, LRCH4, LRP12, LRRC41, LZTS3, MAGI1, MAP2K2, MAST2, MBD1, MBP, MDGA1, MDGA2, MECOM, MED13, MEF2C, MEGF9, MEIOC, MEIS2, MFSD8, MGRN1, MINDY3, MLLT3, MMS22L, MORC1, MORN2, MSANTD2, MTM1, MTO1, MTX2, MUC17, MYBL2, MYH2, MYH4, NEB, NEXMIF, NFIX, NPAS4, NPVF, NR1D1, NRP1, ODF2, OLFM3, OR51B6, OTUD5, PARD3, PCDHA4, PCM1, PGP, PHF12, PHF20L1, PHF3, PIAS1, PIBF1, PICALM, PIEZO1, PKP4, PLAA, PLOD2, PLPP3, PLS1, POU6F2, PPEF2, PPP1R12A, PPP2R3A, PREPL, PRKCI, PRKD1, PRPH2, PRRC2A, PRRC2B, PRRC2C, PTCH2, PTCHD1, PTGER2, PTK7, PTPN4, PUM1, PYGB, RADIL, RALGPS1, RANBP2, RAPGEF3, RASA1, RBFOX1, RETREG3, RGL2, RHOT1, RMND1, RNF114, RNF115, RNF19B, RNF220, ROR2, RUNX2, RXFP3, SANBR, SAR1B, SATB2, SCN8A, SCRT2, SENP6, SETD5, SGIP1, SGMS1, SHROOM3, SIGLEC15, SIK1, SLC22A5, SLC6A9, SLC7A2, SMC2, SMC6, SMG5, SMO, SMPD3, SOBP, SOX18, SPAG7, SPATA17, SPIN1, SPOCK2, SRRM2, STAG1, STK39, STOML3, SWAP70, SZRD1, TAB1, TAB3, TAF1, TANC2, TANK, TCEAL8, TDRD9, TEX10, THSD4, TIMP2, TLK1, TLN2, TMEM101, TMEM168, TNPO1, TNRC6A, TNRC6B, TNRC6C, TOX4, TRAF3IP2, TRAPPC8, TRPM7, TRPS1, TTLL5, TUBB6, U2AF2, UBE2Q2, UBN2, UGT2B4, USP15, USP16, USP9X, VPS13A, WDFY3, WDHD1, WDR54, WNK2, WNT4, WTAP, WWC1, WWP1, ZBTB10, ZBTB7C, ZCCHC3, ZEB2, ZFP37, ZFYVE9, ZIC5, ZKSCAN4, ZMYND11, ZNF148, ZNF155, ZNF208, ZNF281, ZNF326, ZNF618, ZNF771, ZNF99, ZSWIM6, ZXDC, ZZEF1

Column: 41467_2020_19075_MOESM6_ESM.xlsx-Sheet_1-Hugo_Symbol
Caption: both responding tumors and 16 mutations unique to both non-responding tumors (Supplementary Data Files **3**)  Supplementary Data 3
Genes (24): ABI2, ANK3, APPL1, ASH1L, BEST3, BRWD3, C21orf91, EP300, EPHA3, ETV1, GPR180, HIVEP3, LRP12, LRRC41, PHF12, PTPN4, RANBP2, SATB2, SOX18, THSD4, TNRC6A, TRPM7, ZBTB10, ZKSCAN4
